Paper: PMC12245449 (part 1 of 4)
Gene lists read by software from the paper's tables and supplementary files (Rummagene). Names were converted to human gene symbols, whatever the organism studied; row order is not kept.

Column: mmc1.pdf-1-Unnamed_2
Genes (5): CDH2 C12orf57 APLP1 AUTS2 DPYSL5

Column: mmc1.pdf-3-CD63
Genes (21): IREB2 AP1B1 UROS CPOX RAB17 SHROOM3 BLOC1S4 ALAS1 KITLG SLC6A9 NFE2L1 BLOC1S6 BBS7 AP1S2 AP1G1 APPL1 TMEM14A BLOC1S1 MEF2C PGRMC1 RAB29

Column: mmc1.pdf-4-FECHRAB11A
Genes (32): SLC25A38 VPS33A SRRD CTNS AP3M1 ANKRD27 ALAD AP1M1 TBX2 RAB1A BCL2L11 AP1S1 AP3S1 OCA2 SOX10 RAB27A SOD2 DCTN2 EDNRB ATP7A AP3S2 SNAPIN RAB38 SLC24A5 CITED1 MLPH FIG4 VPS33B RAB11B BAX MYO5A HMBS

Column: mmc2.xlsx-A_Upregulated_DEGs-Upregulated_differentially_expressed_genes_DEGs_of_the_three_clusters_Related_to_Figure_2D
Genes (2104): UCK1 ZBTB24 CLCN7 DERA DTNA CREB3L1 FAM114A1 H4C3 UBE2S CD63 LAMTOR1 ZNF292 ARMCX1 TBL1X LRRN1 TRAK2 MAP1A ATOX1 TNRC18 ROPN1 GYG2 PLAAT3 AHDC1 OST4 RGS10 FAM53B PCDH18 BIK RPL27 FAM229B RPL39 PRP4K RANBP1 BCL11A PPIB HSPB1 BBLN HADHA SYT11 NFIC VEZF1 TXN2 COPS9 UBXN7 ZNF711 NAXE RPS6 MT-ATP8 PSMA7 ITM2B SLC25A4 CDH19 COL6A2 EFNB1 COX7C ADI1 FAM171B ANXA11 ITGB1BP1 DST ARPC5 SKP1 TP53 IFIT1 ARHGDIA PFDN1 COL4A2 GNG10 COL16A1 SVBP ZIC4 ARID1A MYL12A CYGB ARMC9 TBC1D7 SYNE2 MINDY2 AIG1 NT5E GHITM SERINC2 KIT RAB5C SNCA CCDC80 NMT1 SUGCT SSH2 PDCD6 OSTF1 RRAGD MLX NME2 ZNF106 HEBP1 TRAPPC2L MXI1 ZNF664 KLF7 VAMP3 TRADD COL3A1 GLI3 IFT80 PALLD DDX52 UBE2E3 TAF9 GNPTAB TMEM88 MDM4 SFPQ DKK3 RPS12 UQCRC2 ABLIM1 MRPS26 RPL31 HEXB GYPC HMGB3 HES4 UGCG MT-CO1 CYB5R1 GMPR RTTN RABAC1 NDUFV1 SYNM BSG FASN KIAA0408 USP11 TATDN1 XRCC5 CNBP TCF12 CKS2 OCA2 ARHGAP18 ZEB1 TBL1XR1 GINM1 OSTM1 TMCC2 PDCD4 PPIA FAM110B MEF2C SPTBN1 RPL41 SLC25A33 ATP6V0D1 MMP21 PPP1CA FASTK GNB4 PSMB7 LAMC1 AMOTL1 NCK2 SLC2A1 SERPING1 PLA2R1 DTD1 GNG5 PSMB5 BLOC1S2 CTSC ZNF521 PIR TNFSF12 KANSL1 SLC8A1 TXNRD2 ZMYM2 YWHAB TNFRSF19 SACS MEIS2 HOXB3 DDAH1 WDFY1 RHAG LIMS1 RPS16 ENC1 CORO1B RPS4X PHGDH MRPS12 CYCS EIF4A1 TMEM237 FHL2 UGDH DEK NETO2 SARNP KRT10 TNRC6B PREX1 AXL BCL2L11 PTBP2 SUCLG1 ERP29 NME4 IRF2BPL FAM171A1 MRPS34 MXRA5 PTTG1 KPNA2 ATP5PB NREP LMAN1 INTU GSTO1 COX16 CMIP ANKRD44 SDK2 IGFBP5 GLA HSD11B1L CYP2E1 IGF1R MAPK6 AUP1 OLFML3 NDUFV2 NUDC HMGA2 ID3 RAB5B RPS5 ERBB3 SYCE1L H3-3B NONO KIF5C TSPAN5 ARL6IP5 ETFA LAPTM4A CYBA AIFM1 TUBB3 DHRS7 HAGHL TIA1 APCDD1 EEF1G NIPSNAP1 ANP32E CHORDC1 CLTB FCGRT ARHGAP28 FKBP1B TES EIF3L NPEPPS SLIT2 TNFRSF12A TOMM6 ATP5IF1 MT-CYB TKT TYMS SERPINB1 MRPS15 MIB1 TAF11 P3H1 SOX9 THEM4 PXDN OR2H2 ZBTB20 C12orf75 MED13L TBX3 EEA1 CAMTA1 PIM3 DDT PON2 ALG5 EIF3H CHCHD3 GALE CHPT1 ATP2B1 ATM CNIH2 TJP1 ZC3H13 C1orf122 TMSB4X ELAVL1 SPRY1 PYURF TMED3 ST13 TPI1 HES1 UBE2L6 KNOP1 RASSF3 FAT1 TXNL4A ACTA2 NDUFS2 CCN2 PRKACB TDG MAGOH MRPL38 PTMA WEE1 GIPC1 KCNMB4 N4BP2L2 MACROH2A2 ALG3 UQCRB PIK3R3 PLPPR3 SKP2 PGD PLD3 COMT ATP5F1B ZNF738 AKAP1 RFX4 LPAR1 SEC11C ETHE1 RRAS NKAIN4 DIPK1B VEGFB ATP7A MAML2 C1orf56 TBC1D16 GRAMD2B CLTC PDGFC RABL6 DCPS LAMA5 TSPAN6 DPYSL4 FAM107B EXOSC4 HMGB2 ENOSF1 SMAD7 DNAJB6 BEX1 SIRPA TPM4 BSCL2 MSX1 SET PHLDA1 FNDC4 GTF3A SMARCE1 LRP1 RFLNB TOMM7 TCF7L2 PKIA KIAA0930 COBLL1 MYH10 IFI16 TNIK AFF3 DCBLD2 WSB1 MACF1 NIFK DNAJC15 ECM1 GLRX2 NDUFS7 ALDH2 TAOK3 TIGAR KITLG KAT6B KPNA3 ADM TGFB1I1 ANXA3 KIF21A RAB33A AJUBA EZR MEF2A PWP1 SCO2 HSPA8 HLA-A SH3BP4 MPG TCEAL4 OAT GRHPR ATP6V1G1 PCDHGA12 RTF2 FZD6 NET1 SRPX2 ACO2 RPS28 FILIP1L COL12A1 RHOQ JOSD2 KDM1A ABCA1 LDHB PGK1 VPS26A C14orf132 S100B CERS4 SLC25A5 PLOD3 HACD1 SPOCK1 WASF1 TGFBI ATRX EPS8 KLHL4 RSL1D1 ATP6V0C EEF2 BEX2 MT-ND3 CSRNP3 ERRFI1 CELF2 MTDH TOP2A BASP1 TZMP1 QPCT CCT6A H3-3A SAT2 EFNA5 NICOL1 MRPS5 TOP2B INHBA DNAJC3 PTPRG PRRC2B RPS26 GXYLT2 THBS1 RPS19BP1 SLC38A6 A2M MFSD12 FEZ1 NDUFB5 LYST HPCAL1 ZIC2 EVA1A MFAP2 SEC23A DCTN4 SATB1 UBE2M NDUFAB1 HMOX2 RPAIN ZRANB2 RBIS MT-ND5 RRM2B CTNNB1 FSCN1 SESN3 BTF3 NQO1 OCIAD2 PA2G4 LZTS1 RHOC FBN2 KHDRBS1 CXXC5 SPCS2 TSPO IQGAP2 FKBP1A TMEM98 ISOC2 MPC1 GPM6A TMC6 MICAL1 RHOA SLC16A6 CAPN3 FOXD3 NDUFA7 ACOT7 NOP10 HMGN5 MYEF2 STX7 CLEC11A YBX1 KCTD12 MEX3A SETDB2 HSP90AB1 ABCF1 FZD3 DSTYK SLC39A6 DUSP6 SPINT2 GAP43 RUNX3 TGFBR1 SLC22A23 WLS PCM1 MRPS31 SKIC8 GTF2I SMARCD1 FAM167B CBR1 ABRACL ARL3 UACA F3 HLA-B EIF5 ANXA2 HMG20B CRIP1 SCARB1 HMGN3 SLC2A11 PBX1 LSM6 KIF1B BAALC IGFBP2 DAB2 AP1G1 TMEM179B POLE4 JAGN1 GET3 ARPC1A SPTSSA COLEC12 ADGRL4 MEGF9 NAPRT RHOU PCMT1 TLE4 RCC2 CCNG1 IRF4 RAB4A TWF2 ADGRV1 PRICKLE1 GPC1 PNMA1 DBI EIF3K DESI1 CDH11 SLC1A4 LAYN UBL3 ITM2C ZFHX4 FXYD3 SLIRP HTATIP2 SLC25A37 DPYSL2 SORBS2 TMEM87A SASH1 NID2 LRPAP1 PCSK1N TNFRSF10B OLFM2 RUNX1T1 RPS11 RACK1 B2M COPRS COL6A3 RTF1 MPZL1 RPL5 NSA2 MSMO1 USF2 ARPC1B CD59 GOLIM4 POLR1D NDUFC1 SBDS PGRMC1 NANS SERF2 LYPLA1 ZFYVE16 DPP4 CTBP1 USP33 DCT ATP6V1F CDKN2B PLXNC1 EI24 SLC35D2 SPNS1 WDR45 CRIP2 MRPS2 TFDP2 PTTG1IP ITPA ZNF24 SLC5A3 TRIM2 TRIM24 CHCHD10 FTL RPL37A GGCT P4HA1 TMA7 RELL1 DDR2 CA11 GSN ENO1 PUM1 GDI1 CAST BICC1 NDUFA8 NEK6 RHOBTB3 PPDPF MMP17 HTRA1 EEF1D SFT2D1 LAP3 KRT8 MYL6B RPS29 ADAM19 EIF4EBP2 ATP5ME CARS2 DHX40 POLR2E CD248 TGFB1 MRPL33 COPB2 TRABD CUTA MAN2A1 ARPC2 SEMA3C RPL7A EMC3 ZYX AHR PLPP3 MAZ TTYH2 BZW1 ATP6V0B RAB14 NBL1 DRAP1 KDELR3 SELENOP MRPL27 POLR2L APLP2 CYP27A1 COA6 MYL9 C18orf32 CENPV ISG15 MRPL42 CDC42EP3 ARID3A PNISR MORF4L2 GJA1 PDE6D ECE1 ZNF706 VAT1 SAR1A ATP5MJ SEPTIN9 COL8A1 SPCS1 ROMO1 CCN4 MAF MCUR1 GALM TWIST1 SCOC MT-ND4L MYDGF OSBPL9 P4HB NR2F2 AP1S1 ACTG1 LIMCH1 MRPL40 SAMM50 MAD2L1BP ACAT1 AMDHD2 GUK1 NAV1 BST2 CBR3 SQSTM1 CAVIN3 DSTN NRIP1 CHD6 GLIPR1 XBP1 ABHD17A TUBB GAS1 VPS29 KLHL9 RND2 ELOVL1 SUMO2 FTH1 PARVB DLC1 MED31 UNC5C LXN TUBB4B CDH3 TFAP2B NOP16 ZFP36L1 SGK1 PLSCR1 NUAK1 SERTAD4 KRT18 WNT5A CFAP97 MACIR SSR4 FLNC P2RX7 VAMP8 AP2B1 NIT2 PITX2 SUMO1 TCF4 CDK4 TIMP3 ANXA6 MYO5A TLN1 TOMM40 PSENEN MTAP MRPL44 MYO6 GSTP1 TMTC3 GTF2H5 TNFRSF14 IRX2 ANP32B SIGMAR1 PHB1 SEPTIN11 TIMP2 HEXA SDC3 KRT81 CAV2 PMAIP1 MTHFS VAMP5 COPA DSE CELF1 AGPAT1 SPON2 DPP7 MAPK10 AGPAT2 TSPYL4 ARID2 FBXW5 NTM ITGA1 TMEM220 MTHFD2L DDR1 HES6 TLNRD1 IMP4 RGCC DNPH1 MRPS6 ARGLU1 CAPRIN1 LTBP1 POLR2I SERPINF1 ADGRL3 RAB8B SERPINB6 PTMS CDC37 RER1 CLPP SLC25A13 ZIC3 PET100 SMURF2 AAK1 CBX1 PHF6 FN1 CLN6 SDHC OGFRL1 PCP4 BCHE HNRNPF MSX2 GPC4 PSAP IFT22 B3GAT3 UQCRH NRP2 TMEM258 MT-ATP6 PDIA6 GADD45B NEDD4L ESRP1 ARF4 WDR1 CLCN4 LHFPL6 DDX6 PRKAA2 GALK1 PDIA3 SULF2 CITED2 PJA2 PSMB4 PLP1 FRZB FMC1 DYNC1H1 UAP1L1 CYB5B ACAT2 TECR AURKAIP1 IMMP1L FLNA FAM174C TBX2 NRP1 LRRC42 RAB7A AHNAK2 AKT1 LUM ZMIZ1 CCN1 KDELR2 RBM3 CTXN1 HSD17B2 SMIM14 PTK2 DBN1 VDAC2 RPL36A RNF152 ARL2 CSRP1 ALDH9A1 CTTNBP2NL ITSN1 NNMT HNRNPA0 AKAP12 MYL6 KHDRBS3 MBP SLC43A3 UQCR11 CERT1 RBFOX2 TMEM119 ELOB CXCL14 AIP RPS27L HMGN2 ATP6V1C1 RHOB PDE10A USP53 TMEM158 ITGB5 FHL3 SPATS2L POSTN PHACTR1 BRI3 DNAJC10 UQCR10 HPS4 SREK1IP1 SNCG INAFM1 BCL7A SSBP3 INPP4B NAP1L1 ATP5F1E AP1S2 ANGPT1 IER5 TNFAIP8 CSTB TSC22D2 CSNK1A1 CTHRC1 REEP5 PAPSS1 TP53INP1 EMILIN1 CCL2 APP FOSL2 MLF1 PCDH9 ATP6V0E1 SEMA5A MXRA8 RAN ARL4C UBXN1 MT2A BAMBI ZC3H4 MAP3K11 EIF3E PEBP1 LIFR PELI1 PTPRD PIAS1 COPE IMP3 BTF3L4 IGF2BP3 NECTIN2 ORAI1 SSU72 ATP5MC3 DDRGK1 EDNRB FGFR1 TFPI FLT1 PHB2 HIPK2 PRKCB TACC1 SLC24A5 NME1 SEC61B SIVA1 CCNG2 CLTA TIMM13 NTAN1 MAP3K13 SRPX MALT1 BMERB1 BACE2 IGFBP4 RPP25 PALM2AKAP2 SERPINE2 SRD5A3 DLK1 HNRNPDL AK5 PFKP DYNLT2B TUFM CCNDBP1 RPS6KA2 CAPN1 UBXN4 METTL9 UFD1 SOX10 SLC75A1 CAPZA1 LITAF PGP RPS27 CCT5 BDNF CPE HMGCS1 C12orf57 TSEN15 NOVA1 SEC22B SEC11A WBP1 IFRD1 TUSC3 EIF1 PAM RAB3B TRPV2 RAB38 NECTIN3 SLC20A2 RGS14 HS6ST1 USP34 SCD SEMA6A PEA15 TNNC1 MORF4L1 SAT1 GPM6B EBP RAB5IF GSE1 COX6C CD9 NOTCH3 MYO1D TBCA NNAT ITGB3BP GPC3 VMP1 CPXM1 EMP1 MESD BOLA3 MRC2 ABCC2 MAP9 VEZT SYNGR1 BOD1L1 S100A13 LPCAT2 SORD RBP1 AIF1L MN1 YWHAE TM4SF1 AGO3 PWWP3B TENM2 FLNB PPME1 MACROD1 HSBP1 RGS5 ODC1 PLP2 MRPS25 SH3BGRL3 CLMP LIMD2 SEMA3A PPA1 ZEB2 CALM1 STMN1 GADD45A PDXDC1 ADD3 POR CSKMT RCN3 CIRBP STK33 ENAH PRAG1 ARSJ PHF19 EFEMP2 SRSF6 ATP5PF CRABP2 FABP5 AUTS2 METAP2 PRDX6 FBN1 NAGLU MID1IP1 CHCHD2 MYADM TP53BP1 FXYD5 MIDN DUSP23 TCEAL9 FBLN2 SRI HIF1A ORAI3 SFXN1 PLXNA1 RGS9 MAP1LC3B H2AZ1 PBDC1 ADGRG1 TMEM147 NDUFB1 TTYH3 RUFY3 EMP3 AFDN DUSP1 SMARCA1 POU3F2 GAS7 NEU1 MAGED2 EIF1B FBLIM1 ATP6V0A1 TRIM63 HOXB2 SRSF8 RPLP0 SLC23A2 SHC3 PLAGL1 FSTL1 ELK3 PIGH QDPR DPM3 MLPH EPC1 TUT4 PLAU ATP6V1B2 OSBPL1A DDAH2 LARP6 INSC TBC1D14 ZNF462 LMAN2 ATP5F1D SDHA MGST3 CIB1 KDM3B FBLN5 HMGN1 SLC25A6 ACTN1 GPR137B RPL36 MLEC VPS26C RPL34 ZNF532 MAD2L2 SSB NPM1 TIPARP DTX3 FRMD6 GPX8 PDPN NDUFV3 BHLHE41 STIP1 MGST1 HNRNPH1 SHOC2 CKAP4 GFUS FOXP1 BMP5 CDC50A TAGLN3 JAKMIP2 SYF2 LRRFIP1 PRMT2 PGAP6 IQCK GJD3 SF3B2 SMC5 COMTD1 RPL21 MRPL37 MYL12B SYT1 FAM133B MYH9 HLA-E RAB32 EPHB2 SLC67A1 XPNPEP1 MTCH1 ETS1 CABLES1 RBMX LOX MRPS7 SKA2 TTC31 CDKN3 PSMD8 ADARB1 SLC7A5 RNPEPL1 FARP1 EBPL PKIG BCAP29 TAX1BP1 FASTKD4 GRN IDH3G PAX3 SNX6 CYP51A1 EFNB2 PHACTR4 TTC3 COL1A2 DYNC1I2 MRPS30 GSTA4 PPP2R5E MIMS2 PYCR1 HSP90B1 MMD CNTNAP3B M6PR CLN3 SLC2A3 LONRF1 IMPDH2 PPP6R2 SNRPB KLF6 RNASEK VANGL2 ADISSP RPS15A DSEL C6orf62 HEG1 BLVRA RAD23A PDGFRB LGALS3 COL5A2 WASF2 CHCHD6 P2RX4 PCLAF LDHA SKIDA1 CNTNAP2 PPP1CB DNMT3A FDPS CRYL1 PCOLCE AK2 GPBP1 NDUFA3 IL6R ITGA11 TRA2A DKK1 C1QBP EIF3A MYC COX4I1 SPDL1 MRPL32 CLIC4 RAB9A NEXN NDRG4 CNN3 ZFHX3 TOMM20 EFNB3 SEC31A WTAP VCAN ZNF608 COMMD6 ANTKMT RAB31 SLC1A3 FBXO5 ARID5B NAA10 DUT EIF5A SURF4 CALU PAIP2 CYB5A TMBIM6 TUBB6 MANF NDUFS3 CLINT1 MIEN1 PAFAH1B3 CRISPLD1 SETBP1 FUBP1 HRK AMD1 HADHB PFN2 VASN GNPDA1 RPS24 EGFL8 TMSB15A MYOF MPST IFT57 EIF3I MTFP1 SOAT1 EFHD2 STC1 PFN1 LIMA1 GABARAP VARS1 MMP2 TCAF1 TALDO1 CHD9 ATXN7L3B EGFR ATP1B3 RCN1 LGALS1 GAL ITGB1 APLP1 CISD3 PRRX1 PDLIM7 UGP2 KCNMA1 SLC18B1 PKM DRAXIN F2R ATP2A2 PTK7 SMAD1 MDK PPFIBP1 MLLT11 NCAM1 EIF4B TPM2 SDCBP KMT2A RPL22L1 RPL3 MT-CO2 SKIL NDUFA11 RNMT HSPA9 SPARC S100A4 RPL37 TARS1 ANXA1 USP3 DDX17 ASAH1 COPB1 SDC2 CAMK2N1 TFAP2A NR4A1 ETNK1 ATP1B1 ZSWIM6 PTN AMOTL2 LUC7L3 CAP1 EIF3J HSP90AA1 ST3GAL4 MITF EPM2AIP1 HPS1 ENDOD1 DNAJC1 SOX5 SOCS1 COXFA4 TYR MRGPRF RBBP7 MRPL12 NHERF2 ATP5MF MSRB3 FBLN1 AGTRAP SLC25A39 HP1BP3 SMAD5 LY6E CDC42 EPHA2 CCDC160 IRS1 MYO9B TTYH1 S1PR3 PPP3CA CACYBP MYO10 IGF2BP2 SDHB CAV1 SMYD2 COL4A5 RPS21 CDKN1A NDUFS5 CCDC43 IST1 HSPD1 MSRB2 SLC38A1 DAP GFRA1 TPM1 AHCY MRPS16 GCSH ST6GAL2 MGAT4B APOE CYP1B1 BBS5 SLC7A8 AKIRIN2 AGO1 KMT2E FAHD2B SEC61G HCFC1R1 MSI1 MAP2 CDH6 ANXA5 DPCD SLC1A5 TCF7L1 FBXO7 ARHGAP29 SYNC LAMB1 ANGPT2 ESF1 SOCS3 PYGL SDHD CSDE1 UBA6 BMP7 NTRK2 RASSF8 SELENOM SSBP2 BOC CTSZ ARPC3 TUG1 RNF181 IDS COL5A3 PRDX2 MCAM ACTB SDC1 TNRC6A MAGED1 BLTP1 MAP2K2 ATP6AP1 UFM1 NUCKS1 SLC29A1 CTSH DDX39A SRRM1 CNN2 PSMB2 CFDP1 UQCRQ PRELID1 LRRC17 EXOSC7 FADS1 CHD1 FERMT2 MRPL15 FNBP1L ID2 CEBPD EPS15 BEX3 OSTC E2F7 CXADR GPX4 ADAMTS12 DNASE2 ATP5F1C ATP5F1A THOC1 MARCKS COX5A ST3GAL6 CTSB FJX1 LASP1 ALPK2 IMPA2 SLC7A11 CRMP1 TMX2 TCEA2 ROPN1B NAA38 NSG1 PRDX1 SLC22A17 EBNA1BP2 SOD1 S100A16 LTAP1 C19orf12 SMS ANKRD28 RBBP4 CD24 STMN2 IGF2BP1 ATP5MG APRT IGSF8 GALNT3 VDAC1 ANKRD39 SRP14 SNRPG ATP1A1 CTSA NFE2L1 RNH1 ILF2 BCAN PAK3 YAF2 TPBG RBM8A TINCR NDUFA10 MED15 MTIF3 C11orf24 NID1 IGDCC4 C19orf81 SPP1 TENM3 TM4SF18 ACP5 GLMP ZIC5 RPL36AL PLCG2 DDIT4 NXN IFITM1 RBPJ METTL23 C10orf90 APOC1 RPLP2 YWHAG REEP2 ENY2 CAVIN1 POPDC3 LIPA MRPS24 FKBP7 RBM17 ITPK1 TCEAL7 TCEAL3 TNC LYSET MRPL52 FZD2 CCT8 AXIN2 UPP1 RARS1 FAM89A COL6A1 OSMR LOXL1 UBA1 TMOD3 RPS10 EHD2 ABHD12 CD81 PINX1 PPP1R14B RBMS3 CEMIP2 ZDHHC21 SLC16A2 SERPINH1 CALD1 CSTF3 BGN RAB34 GLIPR2 TOP1 ABI2 TAB2 TRIP6 COL4A1 CORO2B BOP1 CYSTM1 PLEKHA5 ILKAP CLIC1 SNX3 TEX264 FABP3 CDO1 UBE2E2 DDX24 TCF3 NEFM BCAP31 NUCB2 ACSL1 TMSB10 PSIP1 SLC3A2 RND3 KLHL23 SHPRH MPDU1 TYRP1 FHL1 RPL29 PRXL2A SMC4 PMEL MDH2 PRSS23 H2AX EDNRA SP100 TMED9 NOP53 PAG1 NDUFA9 PAK2 RSL24D1 DSP BCAR1 ZBED11 ZFAND5 SLC6A15 PHPT1 PABPN1 DLL3 BLVRB IFT20 ZNF704 BCL9 SFRP1 RABGAP1 CPVL CRABP1 MAFB GAPDH SPG21 EMP2 POLR3G DCLK1 TUBB2B SEPTIN2 NEFL CDK6 MCC UQCRFS1 SNRPF BRD8 ACSL3 CCND1 PARP1 SORT1 RNF13 CTSD TUBB4A SOX4 RCN2 EIF3M TUBA1C STXBP6 MEST STC2 CNPY2 SLC25A3 TMEM263 ZMAT3 FAH PSMA4 TGFB2 SLC38A11 PDIA4 FMN1 DCP2 TUBA1A MET GSTK1 EIF4G1 GDF15 LMNA PCMTD1 PEPD SNX10 RPL19 CHN1 RPL4 HTR2B HAS2 KRT19 EXT1 AFF1 RIN2 CBX5 MLANA PHLDA3 UBL5 WIPI1 DYNLT3 PHF3 IFT25 FH SLC38A2 HLTF PHYH PCBP2 TMEM47 DACH1 HSPA5 CD320 IGFBPL1 PSMG1 CSRP2 WDR45B PWWP3A CETN2 PSMD9 THY1 STXBP1 RGL1 TIMM8B LINGO1 BLOC1S1 TIMP1 SLC35B2 MTCH2 WNT5B MRPL18 TRIM59 CDC42EP5 RPL24 A1BG ATP2B4 ARL4A LRRC39 CCT7 PDS5B CD109 EIF4G2 GNAI1 MLXIP EEF1B2 EIF2S2 IKBIP COL5A1 SHROOM3 CD44 RPL15 BNIP3 ANTXR1 FGF12 FRMD4A AKR7A2 KDM6B STMP1 STX3 HDAC2 LPGAT1 NDUFB4 TRIB2 PSEN2 S100A1 EMC7 MTHFD2 HMCN1 TUBA1B TMEFF1 JUND ZCCHC17 RERE DPYSL3 NFKBIA TAGLN ARF6 IGFBP7 MRPS28 SH3PXD2A MICU3 ADGRL2 HDDC2 TMEM256 ABCB5 ZNF503 TRPM1 ACTN4 CCT3 COX20 CRELD2 CA8 RPS3 G3BP1 SSR3 ANXA4 LRP11 COL7A1 ATF7IP FNIP2 ADIPOR2 LAMTOR5 SNRPN ALYREF PCDH17 PDLIM1 TMEM45A ABL2 ALX1 RPAP3 UBC VCL EPHA4 POLR2J HM13 PRDX4 PDLIM2 ANAPC13 SNRNP27 LAPTM4B UCHL1 MPV17 SNX9 PLLP TMPO PAQR8 GOLT1B ZNF423 ARMCX2 TEAD1 PLOD2 RARRES2 ITGAV TMEM208 NPL GAS6 CPD CYC1 MAP3K20 IL11 CDK2 FLRT2 ATP6V1D CDH2 COMMD4 MAP1B RFX3 CRTAP CKB SQLE TMEM33 ATP5MK TSPAN4 COL1A1 C1orf54 NR2F1 SRGAP3 BCAT1 CRIM1 TAGLN2 SLC39A10 SERPINE1 SOX11 STAM RPL38 ZIC1 TSPAN10 AVPI1 TUBB2A GNAI2 IFITM3 COL18A1 PTPRA PGAM1 NME7 ELF1 HSPA13 PPIC MDH1 TPD52L1 SOX2 PEG10 PHLDB2 FBXW11 RAB27A IER3 IER2 GPR143 IL17D H2AJ COTL1 NCS1 NUDT4 MMP11 AP2M1 KCNQ2 CLU IGFBP3 PPIF MRPL34 PPP1R14C EIF3D GRPEL1 HOXA10 FRYL SEC24D MRPL35 C21orf91 AFAP1 TBPL1 SRM PARK7 CCND2 SDF2L1 PIN4 MME CCN3 COMMD7 NLGN4X BFAR MRPL41 FNDC3B ZBTB18 GPNMB FAP CST3 MAP6 HSPA1A IFITM2 GUCY1A2 SOCS6 MT-ND1 NFIA BMP4 JPT1 CAPN2 RAC1 BCAS3 SOX6 CITED1 ADAM17 GLRX PTGES2 S100A10 CALM2 TSC22D1 CYTL1 AGTPBP1 NDUFA2 LTBR ZC3H8 ID1 GTF3C6 PUF60 QPRT PFDN4 LOXL2 SRP9 CAMK2D

Column: mmc2.xlsx-A_Upregulated_DEGs-Unnamed_7
Genes (2091): CHPT1 MT-ND3 PCDH18 HNRNPF UBE2M GPNMB EIF4B SRP9 CNBP ITGB1BP1 ZRANB2 LY6E MACROD1 HEXA DCBLD2 CYB5A NEFL TSPAN10 PCLAF SMC4 THEM4 NR2F1 GNG5 IGF2BP3 COL5A3 ZBED11 HLA-E PRRC2B NRP1 PRDX1 AFF1 ROMO1 TPM2 ARMC9 COMMD4 ABI2 GAS1 VAMP8 KLHL4 PLXNC1 PTK2 TNFSF12 PCSK1N NECTIN2 MPZL1 PPP1CB AFF3 BMP4 SYT1 ATP6V1B2 SMAD7 MXRA5 DDRGK1 NUDC FLNA MDH2 TMEM158 STX3 PSENEN MAGED2 FABP3 ALPK2 PARVB EIF3I ACP5 SKA2 RABAC1 EXOSC7 ACTG1 PHACTR1 RPP25 MAP9 IDS CSDE1 ZFP36L1 TMEM87A JAKMIP2 CDC42EP3 VAMP5 SNRPN CCT8 RPS6KA2 NEK6 CFAP97 IGDCC4 ABCC2 SLC38A2 ATP5F1D RBFOX2 SKIL GDF15 CUTA CLEC11A SH3PXD2A PMEL UGDH RPL5 GABARAP SPNS1 MYH10 IST1 SRGAP3 INAFM1 CSRNP3 SLC38A6 SMS WEE1 SLC25A33 SKP1 GSN IL17D REEP5 COX7C RGS14 ABHD12 JUND ECE1 RCN1 F2R ARID5B SDC3 ZNF738 GDI1 CDK2 BBS5 JPT1 TBC1D14 FBLN1 CITED1 EEF1D SLC7A11 FASN EIF3J DLL3 VANGL2 PPFIBP1 APLP1 G3BP1 MEIS2 PHPT1 NT5E CCDC160 TUG1 MRPL37 RGS9 RAB14 TYMS ZNF503 COPE RBP1 GNAI2 ISG15 EFNA5 ILKAP THBS1 QPCT HEXB COMMD6 FH ZYX POR RRAGD SELENOM ZIC3 ANAPC13 ANKRD39 MACIR ITGA1 TMCC2 FHL2 ATP5F1E CDH3 TOP2B DPP7 DNAJC1 CTSC LIMA1 SAR1A RPS5 EBPL TBPL1 UGP2 PKIG RPL15 RCN3 TGFBR1 VPS26A RGL1 SLC18B1 S100A10 HMGCS1 TPM1 FAM229B ROPN1B CBX1 UBE2S MTHFD2L SPTSSA P4HB TDG MRPL34 ADGRL2 ACTN1 EBNA1BP2 CCN4 QPRT RPL7A RPL38 ELOVL1 SAMM50 TOMM6 DPYSL2 COL5A1 TGFB2 RPL39 IQCK PPIA RPS12 RPS21 CNTNAP2 FUBP1 SLC25A4 AMD1 DDT SNX9 LUC7L3 CAST PAK3 AHCY SERINC2 LGALS3 PHF3 HSPA5 PTN ZMAT3 MYOF DLC1 AIF1L ZBTB24 RGS10 MYL12A CCN3 PLAU EDNRA DYNC1I2 UGCG PEA15 DBN1 PCMTD1 RPL41 TRIM63 NDUFAB1 ZC3H8 TKT HACD1 CABLES1 MRPL52 ARID1A LPGAT1 EIF4A1 TFDP2 VEZT JAGN1 SLC25A13 CD320 TMEM33 TTYH3 ZFHX4 DNAJC15 IFT80 HSD11B1L TNFRSF12A SGK1 COPA A1BG PLOD3 AGPAT1 IER2 BASP1 CCDC43 EZR IFITM2 DERA GTF2I GLIPR1 NSA2 STK33 STAM DUSP23 TUT4 LAYN BLVRA SEC11C RBMS3 PHACTR4 AGTRAP NONO MEF2A UCHL1 VCL EIF3L MLEC SAT1 GPR143 LPAR1 GNB4 HMGN5 BGN GJA1 ST13 PRDX2 CTSB PDE6D HSPA8 FBXW11 EPC1 MIEN1 EMP3 LRRFIP1 COX16 ARMCX2 CNIH2 B3GAT3 PSMA4 MYC ITPA COMTD1 GLA S100A16 EEF1G AMOTL2 TM4SF1 EFEMP2 APOE UQCR11 AIG1 SOX11 NUCB2 BEX2 UBXN7 SOCS6 RUFY3 SOCS1 MLF1 RTTN BEX1 RFX4 MRPS5 PRKACB DBI TMTC3 RBMX PGAM1 GMPR POSTN MEX3A RPS11 TOP2A GAS7 MRPS2 POLR1D NME2 TTC3 RNASEK GPC3 DDX39A ROPN1 MRGPRF PBDC1 RPL36A PHB2 PGP AKT1 PAIP2 DUT MYL6 GPM6A CD59 GPX4 PFKP ATP7A ATP5MK ATP6V1F TXN2 OSBPL9 MTHFS C1orf122 PSAP BICC1 CLTB STIP1 UFM1 OSBPL1A USF2 TMEM263 EIF3K AP2M1 RPS29 H2AX GGCT SKIDA1 NSG1 LTBR ZNF24 SH3BGRL3 SLC25A37 ALX1 MRPL15 MRPL33 ENO1 MGST1 USP53 FOXP1 AHDC1 ARL3 AIFM1 RABL6 SLC22A17 IFRD1 MPV17 GRHPR ZNF106 TUBA1C ALDH9A1 SRSF8 LGALS1 AURKAIP1 MMP11 MAFB LAMTOR5 EFHD2 CCN2 APCDD1 TRAPPC2L CXCL14 SERPINE2 SATB1 CPE SPG21 TMED3 WIPI1 SLC2A1 FERMT2 HCFC1R1 RPAP3 TCEAL4 RGCC GPC1 PLPPR3 CAMK2N1 SPP1 H2AJ AJUBA ORAI3 TBX3 IMMP1L GNG10 BMP7 PWWP3B HMOX2 APP CXXC5 SNCA HES1 SEC61B RSL24D1 UPP1 MT-ND4L RPL19 BBLN CDH2 CLIC4 RND3 SUMO1 SERPING1 PRKAA2 CLINT1 CAMTA1 HOXB2 PHB1 ST3GAL4 CAPN3 AKR7A2 IGFBP5 LOXL1 DDX17 AVPI1 H3-3A CLIC1 NIPSNAP1 DTD1 CLTC PGD FABP5 MALT1 ITM2B ZFYVE16 PLPP3 ATP1B1 ARHGAP29 ATP5ME NFKBIA LASP1 UBC XRCC5 EIF3H IRS1 SAT2 IGF2BP1 RPL24 DUSP6 F3 KLF6 CLPP PLXNA1 SNX3 RUNX1T1 C18orf32 SERPINF1 ADAMTS12 TPI1 ATP6V1C1 CTSA MRPS31 USP33 OGFRL1 MRPL42 RANBP1 PUM1 HNRNPH1 IMPA2 BMP5 MYL6B ENDOD1 CARS2 YWHAE SNRPG KIT PLAAT3 SEPTIN2 ACAT2 TIPARP DDR2 PTPRG C14orf132 DNASE2 BLOC1S1 IGFBPL1 VASN TMSB15A GAL TRIP6 DPYSL3 ETNK1 YWHAG PCBP2 RAB9A TBC1D7 GNPTAB AKAP12 ZIC1 MRPS15 CDO1 ST6GAL2 TGFB1I1 BMERB1 WDFY1 ATP2A2 SOCS3 SURF4 ARPC2 ATP1B3 FXYD5 RNF152 HPS1 RPL37A UQCRB PON2 SFXN1 PHF19 DACH1 SRPX2 PCMT1 CYGB COL6A2 COMT WLS NTRK2 FTL ZEB1 CERT1 ENC1 ACOT7 PWP1 DRAP1 MED13L SYCE1L TINCR CHORDC1 TMOD3 DNAJB6 RPS26 LAP3 CA11 CBR3 PALM2AKAP2 HPS4 CLCN4 PDE10A HSPA1A CCN1 NDUFA10 RBIS MEGF9 FLNC CDKN1A CDK6 NDUFA9 COL1A1 MITF IER3 NEU1 ATP2B4 SRD5A3 AXL SF3B2 ELAVL1 KRT19 SSR4 ANXA5 TCEAL9 FSTL1 YAF2 SLC23A2 MAZ CD9 RRAS EFNB1 ESF1 USP34 MSMO1 MT-ATP8 PRDX6 MTIF3 COL6A1 ZC3H13 TRIB2 KCTD12 FGFR1 MAGED1 LAMTOR1 DSEL HADHA HNRNPA0 PIAS1 SORT1 C19orf81 COA6 SOX10 SELENOP CISD3 PLOD2 COX4I1 LRRC17 MYEF2 NCS1 COX20 MAPK10 MACF1 RPL37 CHCHD10 PCM1 CAV1 FBXW5 RAB3B IER5 GAP43 IGFBP4 PREX1 FHL1 STX7 LZTS1 LMAN2 NNMT TIMP2 CIRBP CLN3 FARP1 DTNA RAB4A HTATIP2 CBR1 LYSET ANTXR1 HSBP1 IFT22 IL11 TMEM258 PRELID1 ADM UCK1 RPL36AL TMEM237 TAB2 CERS4 STC1 PET100 MTCH1 CALD1 USP11 ENY2 EBP GLMP MDK PAK2 GFRA1 UAP1L1 NDUFB5 TMEM119 RAD23A DHRS7 PMAIP1 NDUFA3 DAP CTNNB1 AGPAT2 ZNF532 AAK1 MYL12B SLC1A3 FAM171A1 OSTC TAF9 DNAJC10 MFSD12 PYURF AK5 TLE4 SPTBN1 ZBTB20 DHX40 KPNA2 IFT57 PPIF TYRP1 ESRP1 TUBB3 MYH9 LAMB1 PINX1 C1orf54 MRC2 PRKCB ARPC5 HIF1A BAMBI NDUFS7 PYCR1 PGK1 HSPD1 SNRNP27 IFT20 ZC3H4 B2M APRT RPLP2 SLC22A23 GPR137B PIM3 RPS3 SNX10 SHOC2 IMP4 UACA RAB5IF USP3 NBL1 INPP4B MRPS28 TFAP2B TUBB MSI1 GALM MRPS25 TMEM208 MIMS2 ANP32B FRMD6 CNN2 HSP90B1 TUFM KIF5C DCPS IFITM1 CTSZ SLC25A5 CCNDBP1 NETO2 ADAM19 ATF7IP SHROOM3 ARF6 VARS1 KMT2E SDHB CPVL SACS DSP ARL2 TMA7 TPM4 COPRS PTMS TSEN15 MEST DDAH1 PDS5B EIF5 POLE4 EDNRB DCP2 ATP6V0E1 HMGB3 MRPS12 CD109 RFX3 RNF181 ARL4A GADD45B NRIP1 LITAF TPBG FRYL ATP6V1D FTH1 GFUS ATP1A1 CYSTM1 MRPL38 FASTKD4 CYP27A1 ENAH KRT18 SEMA3C NFIA POLR2I UQCRQ EPHA2 ATP5MJ HLA-B ADGRV1 ABLIM1 MANF GSTA4 UBL3 LOXL2 ARHGDIA ORAI1 COMMD7 TMEM47 NIT2 CRISPLD1 TNIK IGSF8 MICAL1 PSMB7 BCL7A FAT1 MRPL32 TCF7L2 PKIA TUBB6 METTL9 SNRPF COLEC12 MBP PPIB STMN1 PWWP3A IGF2BP2 PARP1 NAA38 MRPS7 SEPTIN11 NXN MAP6 RACK1 GALK1 CDC50A ARPC1B TRPM1 HIPK2 TXNL4A DSE MED15 MRPS16 SYT11 RAB38 NDUFA8 OST4 CCND2 SDC2 EIF4EBP2 MSX2 PDXDC1 NCAM1 LYPLA1 PFN2 GTF3A HMCN1 FAM133B ALG5 SLC6A15 AFAP1 EIF2S2 FXYD3 TM4SF18 MT-CO2 ARMCX1 SSBP3 EPHA4 RBM17 SARNP NDUFC1 RFLNB ELOB MAF HM13 RHOA DCT PPDPF VEZF1 SNRPB GLRX2 PRDX4 MMD C12orf57 SERF2 RPL31 CLN6 EFNB2 HS6ST1 INHBA PALLD MT-ND5 HDAC2 VDAC1 C12orf75 NME1 EIF1B HOXB3 MMP2 TENM2 PDLIM1 EIF3E MPG ATP5PB MDM4 MRPL18 TSPAN5 SHC3 CACYBP BSG CXADR FOSL2 GPX8 SEC24D PIR PHGDH HTRA1 TRIM59 HNRNPDL MRPS24 TIGAR EIF3D POPDC3 COXFA4 SEMA5A LSM6 DNAJC3 TNFAIP8 RAN TBL1X STXBP1 SLC16A6 MTFP1 NR2F2 ANXA4 COL3A1 ANXA3 ZIC5 LRPAP1 SCD KIF21A RRM2B BOD1L1 REEP2 HAS2 EGFL8 CAVIN3 RTF2 TP53 MAD2L1BP GSTK1 WDR45 FMN1 COL1A2 ENOSF1 RPS15A DCTN4 SLC35B2 GRPEL1 CRTAP TMPO GTF2H5 HMGB2 ADIPOR2 SOAT1 NDUFV2 AMOTL1 PTPRD GUK1 ST3GAL6 TMEFF1 LMNA EIF3M CD63 DPM3 MID1IP1 TYR NDUFS3 AGTPBP1 RCN2 LDHB NUDT4 PBX1 MAGOH BACE2 EVA1A TUBA1A CAPZA1 PSEN2 ATM NME7 ADISSP NAA10 PDGFRB MCC NAP1L1 IRF2BPL UBA1 BLOC1S2 NUAK1 HMGA2 SSU72 SDK2 GRAMD2B CCT6A NHERF2 LIMD2 ZNF706 ID1 EIF4G2 PKM MAP1B ANXA1 ACTB EPM2AIP1 UBE2E2 EMILIN1 BST2 CTHRC1 KDM1A TEX264 SMARCD1 C19orf12 LOX PLD3 GALNT3 RIN2 RPS10 ANKRD44 NFIC EIF1 NET1 GALE OCIAD2 IFT25 RPS24 SDHD GIPC1 ZNF608 MAP3K11 PEG10 TACC1 CHD1 STC2 SNCG SSBP2 COL4A1 HTR2B CSTF3 ITSN1 SLC38A1 AGO1 UQCRC2 SRM ILF2 SERPINE1 KDM3B PA2G4 COL8A1 PEPD SUGCT ID3 MACROH2A2 EI24 MAP1A ITGAV FBLN5 IL6R ZNF704 SLIRP BOLA3 BCL11A OLFML3 HEBP1 FADS1 MLPH ADGRG1 PDLIM7 ZIC2 UBE2E3 CELF2 UQCRFS1 KAT6B CETN2 CDC42 PDIA4 MIDN AMDHD2 IGFBP2 HRK RAB5C TWF2 DKK1 MME CD24 NTAN1 GAS6 MXI1 SMIM14 ARID3A BTF3 PDIA6 NAGLU FMC1 ETFA IQGAP2 PEBP1 LRRN1 CSRP2 SLC7A5 COL16A1 MGAT4B ADAM17 DDAH2 SLC20A2 ANGPT2 ERP29 PDIA3 GNAI1 KLF7 WASF1 FBLIM1 HSPA9 TTYH2 VCAN PSMB2 MPST RABGAP1 TRA2A WBP1 CRELD2 SLIT2 ABCA1 MAP2K2 CCND1 SMAD5 TNFRSF10B PFN1 SFRP1 SMARCA1 CTXN1 CENPV AP2B1 FZD3 GRN CLCN7 FBN1 BCAP29 SPCS1 RPS6 ATP6V1G1 LAMA5 ABRACL ANXA2 MLLT11 RBBP7 MYL9 FGF12 FNBP1L SRP14 DCLK1 MESD SEC22B PNMA1 RAB33A AKIRIN2 CYB5R1 SH3BP4 LHFPL6 PDLIM2 PLCG2 PUF60 KIAA0930 COX5A THOC1 RPAIN SERPINB1 TMSB4X ANP32E KDELR3 AHR CHD9 HAGHL CSTB UBL5 PHYH PSMG1 SIVA1 OSMR UBXN4 N4BP2L2 SPOCK1 TPD52L1 PLEKHA5 RERE CYB5B MYO1D COL7A1 RPL36 PTBP2 SPON2 ANXA11 PLA2R1 SOX9 POLR2E SRPX CRYL1 VMP1 MSX1 TZMP1 ADARB1 MRPL35 COX6C HLTF PSMB5 CNN3 PDPN CRMP1 NDUFV1 CAV2 DDIT4 CCT5 SETDB2 LINGO1 CYTL1 COL6A3 UQCRH TMEM98 SUMO2 RAB7A MN1 AUP1 LIMS1 ATP5MC3 ZNF292 CKAP4 LIFR RGS5 CAVIN1 EEF1B2 TRAK2 TIMM8B SMURF2 RAB8B HP1BP3 P2RX4 MLANA FSCN1 CD81 CLU PRMT2 NOP10 PHLDA1 TP53INP1 GET3 ATP5F1A FDPS LIPA PIK3R3 NDUFB4 CRABP2 MAP3K13 TRABD RPS28 TAOK3 TBX2 ARHGAP28 RBM8A FAM107B LXN PFDN1 MYO6 HOXA10 H4C3 ETHE1 MET ISOC2 COTL1 C1QBP SERPINH1 COL4A5 PGRMC1 AUTS2 SLC16A2 SULF2 OCA2 METAP2 TCF4 BFAR CRIP2 SYF2 CHD6 PHLDB2 KHDRBS3 HMGN2 ANGPT1 RARS1 SFT2D1 MRPL27 TRADD INSC NAV1 MT-CO1 FJX1 SRI NME4 IGF1R ATP5MG ALYREF TSPAN6 NOP53 SORD CDK4 EMP1 LARP6 ITGB3BP PLP1 IRX2 TATDN1 NID2 CAPN2 DYNLT3 ARL6IP5 SEMA3A IDH3G LRP1 FBXO5 KNOP1 KPNA3 TCEA2 RPL4 TRPV2 LPCAT2 ETS1 SLC2A3 SETBP1 P2RX7 BRD8 CD44 ACO2 TMSB10 HSPA13 PPP3CA CHCHD3 GSTO1 TMED9 PITX2 TENM3 ARPC3 ZIC4 FBLN2 IGFBP7 SYNE2 BNIP3 POLR3G CORO1B CYCS NDUFA7 COL12A1 ASAH1 TES SLC43A3 KDELR2 SVBP KRT8 KDM6B LAMC1 BCAS3 A2M NEXN RER1 ALDH2 SUCLG1 TIMP1 OAT KHDRBS1 MCUR1 TCEAL7 DEK ZNF664 EXT1 CAPN1 GLRX POLR2L PPP2R5E HSD17B2 ATP6V0A1 ZFHX3 MYO5A TUBB4B SORBS2 LONRF1 TXNRD2 MLXIP S100A1 CD248 BCAT1 CPXM1 FKBP1B XPNPEP1 ATP6V0D1 DRAXIN PCDH9 ZCCHC17 CCT7 FBXO7 PDCD6 MYDGF FNDC3B BCAN DPCD MTAP APOC1 BCL2L11 RUNX3 RPL29 CEBPD RELL1 SYNM ATP5F1B DTX3 MSRB2 COPS9 CCNG2 S100B MINDY2 HES4 POU3F2 RASSF8 CDKN3 AP1S2 ATP6V0B PELI1 SSB TGFBI ADD3 FZD6 MORF4L2 DYNC1H1 RPL34 C21orf91 PTGES2 ADGRL4 MDH1 OLFM2 H2AZ1 CYP51A1 SREK1IP1 UQCR10 TUBB2B CIB1 AHNAK2 SERPINB6 PLSCR1 PCP4 HLA-A CCDC80 EIF3A NDUFB1 RAB5B COPB2 ARID2 TUBB2A WNT5A LTAP1 VPS26C SKP2 BCL9 CALM1 UBXN1 PAX3 AP1G1 H3-3B LUM C1orf56 LMAN1 S1PR3 MAPK6 PJA2 NCK2 PAPSS1 TMEM220 TSPO P3H1 TOMM40 DIPK1B SLC67A1 GADD45A TMEM256 BZW1 HMGN3 RBPJ KIF1B GOLIM4 MMP17 DYNLT2B PSIP1 FNIP2 NDUFA11 FKBP7 PRXL2A SLC1A5 FAM53B TMEM179B PARK7 EGFR NICOL1 SPRY1 GPBP1 BCAR1 TIMP3 CALU APLP2 ATRX PIN4 SLC35D2 SIRPA HES6 BOC HDDC2 TMEM88 PSMD9 GPM6B FN1 GLI3 MRPS34 ELK3 CDH11 MRPL12 MAML2 ZDHHC21 RAB32 SEC23A SDHC UBA6 RHOC FEZ1 SQLE SEC11A ATP2B1 SEC31A IFITM3 FAM114A1 SPARC SBDS MRPS30 ACAT1 SLC24A5 SET NOTCH3 CMIP TSC22D1 IFI16 NOP16 PAG1 VAMP3 MLX QDPR NLGN4X TOMM20 FBN2 CSRP1 DUSP1 SCOC TTYH1 LDHA HSP90AA1 NDUFA2 EMC3 SPCS2 MAP2 TLNRD1 JOSD2 RARRES2 CDH19 MAP1LC3B KRT10 ATXN7L3B NKAIN4 BLTP1 FOXD3 CKB TBC1D16 VAT1 RSL1D1 FLT1 ATP5MF ARL4C ZMIZ1 SEC61G SLC25A6 PPA1 TLN1 NDUFS5 STMP1 AK2 ACSL3 SDC1 FRMD4A AFDN KCNMB4 NTM TOMM7 S100A13 MAP3K20 NID1 TCEAL3 VEGFB EMP2 TARS1 LAPTM4B CLMP SLC7A8 SKIC8 EMC7 RCC2 SMARCE1 CFDP1 IMP3 PGAP6 TCF12 ZNF521 ARGLU1 NEFM PLAGL1 NDRG4 FASTK TNFRSF14 ATOX1 HMGN1 RPS4X LIMCH1 C6orf62 CKS2 PCOLCE GNPDA1 COL18A1 SOD1 SASH1 PRAG1 PHF6 IKBIP TFAP2A PSMA7 PDCD4 FAH SHPRH SMC5 RHOU CYP1B1 YWHAB CELF1 SEPTIN9 TNRC18 NDUFV3 RPS19BP1 RNH1 SERTAD4 CYBA FLNB MXRA8 PIGH LAPTM4A PAFAH1B3 RPL27 TBL1XR1 SLC75A1 TMX2 TALDO1 MYADM RAB31 DDX24 RPL21 TBCA SOX2 FAHD2B NECTIN3 EEF2 MFAP2 SSR3 ABL2 PHLDA3 RBBP4 PDGFC COL5A2 HEG1 SDF2L1 MED31 TJP1 EXOSC4 DESI1 WASF2 MARCKS GCSH EPS8 GSE1 TAF11 ECM1 MYO10 NOVA1 DAB2 ZFAND5 TAGLN3 PPIC RNPEPL1 ZNF711 CDC42EP5 ZEB2 TWIST1 DDR1 ARPC1A FLRT2 POLR2J OSTF1 TMBIM6 SOX6 KMT2A MORF4L1 CYC1 FAM89A XBP1 NIFK ABHD17A PABPN1 C10orf90 CA8 KITLG RHOBTB3 TSPAN4 RNMT TUBB4A RBM3 COBLL1 ID2 CRABP1 ACTA2 ZMYM2 PPP1CA PRICKLE1 ZNF462 CHN1 PPP6R2 ELF1 RASSF3 AGO3 RPS16 SLC29A1 PRSS23 CAP1 FAM110B DNMT3A DDX52 BSCL2 CRIP1 TUSC3 SSH2 OSTM1 MRPS26 BEX3 NREP TCF7L1 CDH6 SOX4 NDUFS2 ANXA6 TMC6 AIP CAPRIN1 TSC22D2 SMYD2 RPL22L1 CBX5 GOLT1B WTAP ITPK1 MAN2A1 MPC1 WDR1 TMEM45A IRF4 EIF5A CCNG1 TUBA1B SYNC ARSJ CRIM1 NMT1 TCAF1 RPS27 MT-ATP6 TNC STMN2 ZSWIM6 GYG2 KIAA0408 PPP1R14B SQSTM1 BCAP31 BOP1 ATP5PF TCF3 STXBP6 TAGLN2 SLC8A1 CEMIP2 UNC5C WSB1 PLP2 CREB3L1 MTCH2 CHCHD6 PPME1 C11orf24 RPLP0 GSTP1 LRRC42 BTF3L4 MYO9B FCGRT CDC37 THY1 EPS15 FHL3 PTMA ITGA11 CTSH HSPB1 KANSL1 TRIM24 SFPQ SNX6 CST3 M6PR PTK7 SPATS2L NR4A1 TEAD1 UFD1 DPP4 GXYLT2 METTL23 ATP6V0C TIA1 NQO1 RHOB PTTG1IP FAM167B COPB1 LTBP1 PYGL NNAT YBX1 MPDU1 MRPL41 TIMM13 KCNMA1 KCNQ2 NFE2L1 MT2A TNRC6A NRP2 MICU3 SLC25A39 RAC1 ZBTB18 TOP1 GHITM GTF3C6 UBE2L6 IGFBP3 WNT5B SPDL1 TRIM2 NAXE CTSD MT-ND1 P4HA1 GYPC NEDD4L PSMD8 SLC39A6 GUCY1A2 PFDN4 SMAD1 MRPS6 ARF4 RPL3 MTDH ANKRD28 MCAM ITGB1 CHCHD2 CSKMT ERRFI1 TNFRSF19 SLC1A4 PRRX1 RND2 ITGB5 PXDN SIGMAR1 GAPDH FAM171B EFNB3 CCT3 PTTG1 DPYSL4 RHOQ ACSL1 FILIP1L HMG20B GINM1 FZD2 DKK3 WDR45B DNPH1 MGST3 CTBP1 VPS29 ATP5IF1 SYNGR1 DLK1 SDHA MIB1 TAX1BP1 CALM2 NPEPPS IFIT1 BIK CTTNBP2NL MT-CYB DSTN MSRB3 AP1S1 PPP1R14C RTF1 ODC1 FAP TGFB1 PNISR PTPRA SCARB1 EEA1 PAQR8 TSPYL4 NANS VDAC2 FNDC4 SP100 MTHFD2 ATP6AP1 MRPL44 RAB34 SLC39A10 MRPL40 NPM1 BHLHE41 ACTN4 DSTYK NAPRT COL4A2 FKBP1A SPINT2 CSNK1A1 HPCAL1 ANTKMT CNTNAP3B TECR SCO2 TMEM147 SLC3A2 TP53BP1 KLHL9 IMPDH2 LRRC39 TAGLN SESN3 E2F7 SDCBP TNRC6B CDKN2B ABCB5 MAD2L2 ALG3 DST BAALC EPHB2 CAMK2D CLTA PAM KLHL23 ARHGAP18 EIF4G1 SLC5A3 GPC4 AXIN2 CNPY2 HSP90AB1 RAB27A MEF2C TFPI ADI1 ITM2C SRSF6 DDX6 SEMA6A FRZB LYST CPD TNNC1 ZNF423 ABCF1 S100A4 BLVRB RPS27L CCL2 CORO2B GLIPR2 BDNF BRI3 SRRM1 ATP5F1C SLC25A3 ERBB3 FAM174C ADGRL3 BCHE SOX5 PRP4K NPL RNF13 NUCKS1 PCDH17 PSMB4 EHD2 CITED2 INTU HADHB
